Paper: PMC3204423
Gene lists read by software from the paper's tables and supplementary files (Rummagene). Names were converted to human gene symbols, whatever the organism studied; row order is not kept.

Column: TORMJ-5-70.nxml--Unnamed_0
Caption: **1**  Biological Markers Measured in Pleural Fluid, According to Pleural Fluid/Serum Ratio ValueMoleculeADACRPLDHCEACuZnSODMMP-8MMP-9MMP-7TNF-αMMP-3MMP-2IL-6
Genes (8): ADA, CRP, IL6, MMP2, MMP3, MMP7, MMP8, MMP9
